Source: Rummagene, which extracts columns of genes from supplementary tables. Genes are given as human symbols even where the study used another organism, and not in the table's order.

Genes (7): HYOU1, CXCL8, DNAJB9, DAW1, ATF3, HSP90B1, HERPUD1
Column: 41598_2022_Article_17977.nxml--Genes
Caption: Protein Response (UPR) which is known to be activated after prolonged endoplasmic reticulum (ER) stress**2**  Upregulation of UPR genes with AG-08 treatmentCXCL8DDIT3 (CHOP)DAW1HSP90B1DNAJB9HERPUD1ATF3HYOU1

Paper: PMC9381536
